Paper: PMC10760086
Gene lists read by software from the paper's tables and supplementary files (Rummagene). Names were converted to human gene symbols, whatever the organism studied; row order is not kept.

Column: nihpp-2023.12.13.571505v1.nxml--Suppressor
Caption: of the suppressors. The location and nature of the different mutations are summarized in **Table 2**  ΔhmrA suppressors displaying semisolid swimming phenotypeSP1SP2SP3SP4SP5SP6SP7SP8SP9SP10SP11
Genes (9): SP1, SP2, SP3, SP4, SP5, SP6, SP7, SP8, SP9
